Paper: PMC11758775
Source: Rummagene, which extracts columns of genes from supplementary tables. Genes are given as human symbols even where the study used another organism, and not in the table's order.

Column: am4c15459.nxml-Table_1-Gene
Genes (6): BNIP2 GAPDH PTK2 PXN TNNT2 VCL
